Source: Rummagene, which extracts columns of genes from supplementary tables. Genes are given as human symbols even where the study used another organism, and not in the table's order.

Genes (1917): A4GALT, ABCA8, ABCC9, ABHD4, ABI1, ABL1, ABLIM2, ABLIM3, ABRAXAS2, ABTB2, ABTB3, ACAN, ACER3, ACKR3, ACLY, ACOX2, ACSF3, ACSL1, ACSL5, ACSS1, ACTG1, ACTG2, ACTR2, ACVRL1, ADAM15, ADAM17, ADAM32, ADAMTS12, ADAMTS15, ADAMTS2, ADAMTSL1, ADAMTSL3, ADAP2, ADAR, ADARB2, ADCY5, ADCY9, ADCYAP1R1, ADD2, ADGRA2, ADGRB1, ADGRD1, ADGRG1, ADGRL1, ADGRL4, ADISSP, ADORA1, ADORA2B, ADRA1A, ADRA2B, ADRB2, ADRM1, ADSL, AFAP1L1, AFF3, AGBL1, AGPAT2, AGPS, AGRN, AHCYL1, AHDC1, AIFM3, AKAP12, AKR1C2, AKR1E2, ALAS1, ALDH16A1, ALDH1L1, ALDH4A1, ALOX5, ALPL, ALYREF, AMER2, AMPH, ANAPC11, ANGPT1, ANGPTL1, ANGPTL2, ANGPTL4, ANO5, ANPEP, ANXA2, ANXA6, AP1B1, AP2A1, AP2S1, AP3B1, AP5Z1, APBA2, APBA3, APBB1IP, APLN, APLNR, APOBEC3C, APOD, APOH, APOL1, APOL2, APOL4, APRT, AQP1, AQP3, AQP4, AR, ARAP1, ARAP3, ARC, ARCN1, ARF1, ARFGAP3, ARFGEF3, ARHGAP1, ARHGAP10, ARHGAP20, ARHGAP28, ARHGAP29, ARHGAP30, ARHGAP31, ARHGAP33, ARHGAP4, ARHGAP45, ARHGDIA, ARHGDIB, ARHGEF17, ARHGEF25, ARL4C, ARMC5, ARPC2, ARPC4, ARRB1, ARSA, ASAP1, ASAP2, ASAP3, ASCC2, ASF1B, ASPH, ASPM, ASPNAT, ASS1, ATAD3A, ATAD3C, ATCAY, ATF5, ATF7IP2, ATL3, ATP11A, ATP1A2, ATP1A3, ATP1B1, ATP1B2, ATP2B2, ATP2B4, ATP5F1D, ATP6V0D1, AXIN1, AXIN2, AZGP1, B3GNT2, B4GALNT2, B4GALNT4, B4GALT5, BAALC, BAG3, BAP1, BAX, BCAM, BCAR1, BCKDK, BCL2L12, BCL3, BCL6B, BCR, BDKRB2, BHLHE40, BHMT2, BID, BIRC5, BIRC7, BLTP3A, BMAL1, BMF, BMI1, BMP1, BMP2, BMP5, BMPER, BNIP3, BNIP3L, BOC, BPIFB2, BRINP1, BRK1, BSG, BTBD17, BUB1B, C11orf16, C11orf24, C11orf96, C16orf89, C17orf58, C1QB, C1QL1, C1QL4, C1QTNF3, C1R, C1S, C1orf198, C2CD2, C2CD4B, C3AR1, C3orf70, C4A, CA12, CA4, CABLES2, CACHD1, CACNA1A, CACNA1C, CACNA1G, CACNA2D2, CACNG4, CACNG7, CACTIN, CALD1, CALR, CALU, CAMK2B, CAMK2G, CAMK2N1, CAMKMT, CANT1, CANX, CAP1, CAPN1, CAPN15, CAPN2, CAPN5, CAPNS1, CAPZA1, CAPZB, CARD6, CARMIL3, CASZ1, CAT, CAVIN1, CBS, CBX2, CBX4, CBX6, CCBE1, CCDC134, CCDC167, CCDC190, CCDC28B, CCDC85A, CCL20, CCM2, CCND1, CCNYL1, CCR1, CCSER2, CD248, CD276, CD34, CD36, CD40, CD48, CD52, CD53, CD55, CD59, CD82, CD83, CD9, CD93, CDC42BPB, CDC6, CDCA3, CDCA4, CDCA5, CDH20, CDH22, CDH23, CDH4, CDH7, CDK1, CDK2, CDKN1C, CDKN2D, CDR2L, CDT1, CDV3, CDYL, CEBPB, CEBPD, CELF3, CELSR3, CENPM, CEP85, CERCAM, CES3, CFL1, CGREF1, CHCHD7, CHD7, CHDH, CHI3L1, CHI3L2, CHN1, CHN2, CHRDL2, CHRNA4, CHST1, CHST11, CHST12, CHST3, CHST6, CHSY1, CIAO2B, CIITA, CISH, CKM, CLASRP, CLEC11A, CLEC19A, CLIC1, CLIC4, CLINT1, CLIP2, CLPB, CLPTM1L, CLSPN, CLSTN2, CLTC, CLU, CMYA5, CNKSR2, CNPY1, CNTN2, COL18A1, COL1A1, COL22A1, COL23A1, COL27A1, COL4A1, COL4A2, COL5A1, COL5A3, COL6A1, COL6A3, COL7A1, COL9A3, COLEC11, COMMD3, COMMD5, COMMD9, COPG1, COPRS, COPS8, CORO1A, CORO1C, COX4I1, COXFA4L2, CP, CPAMD8, CPD, CPEB2, CPEB4, CPNE6, CPVL, CPXM1, CPXM2, CRABP1, CRACDL, CREB3L2, CRKL, CRMP1, CRTAC1, CRYBG3, CSDC2, CSF1, CSF2RB, CSK, CSMD2, CSNK1G2, CSPG4, CST3, CTNNB1, CTSC, CTTNBP2NL, CXCL2, CXCL3, CYB5R3, CYBC1, CYP1B1, CYP26B1, CYP27A1, CYP2R1, CYP39A1, CYRIA, CYRIB, CYTH1, CYTH3, CYTH4, DAAM2, DAPK1, DAPK3, DCAF11, DCAF7, DCHS1, DCLRE1B, DCP1A, DDAH2, DDIT4, DDR2, DDX39A, DDX41, DELE1, DENND2D, DENND3, DEPTOR, DES, DESI1, DGKG, DGKH, DGKI, DHDDS, DHRS3, DHRS4, DIP2A, DIRAS1, DISP2, DLG5, DLK1, DLL4, DMAC2, DMGDH, DNAJB5, DNAJC1, DNAJC11, DNER, DNPEP, DOC2B, DOCK1, DOCK4, DOCK6, DOCK8, DOLPP1, DOT1L, DPEP1, DPF3, DPP3, DPT, DPYD, DPYSL5, DSCAM, DST, DTX1, DTX3L, DUS3L, DUSP23, DUSP9, DVL1, DYNC1I1, DYNLT3, DYSF, E4F1, EAF1, EAF2, EBF1, ECE1, ECSCR, EDF1, EDN2, EDNRA, EEA1, EEF1A2, EEF1AKMT3, EEIG1, EEPD1, EFCAB13, EFCC1, EFNB3, EFR3A, EGFL7, EGFLAM, EGR2, EHBP1, EHD1, EHD2, EHD4, EIF1, EIF3I, EIF4A3, EIF4EBP2, EIF5A, ELFN1, ELK3, ELMO2, ELOVL5, EMC2, EMC3, EMILIN1, EML4, EMP3, ENDOU, ENG, ENTPD3, ENTREP2, ENTREP3, EP400, EPAS1, EPB41, EPB41L1, EPHB2, EPHB3, EPOP, ERC2, ERCC2, ERO1A, ESPNL, ESS2, ESYT2, ETS1, ETS2, ETV4, ETV5, EVA1A, EVI5L, EVL, EXO1, EXOC2, EXOC6B, EXOSC7, EXT2, EXTL1, EYA2, F13A1, F2R, F2RL1, F3, F5, FAAP100, FABP3, FADD, FADS3, FAH, FAHD2A, FAM110C, FAM120A, FAM168A, FAM171A1, FAM171A2, FAM181B, FAM20C, FAM222A, FAM234A, FAM32A, FAM43A, FAM78A, FAM89A, FAM8A1, FANCE, FARP1, FBH1, FBLIM1, FBLN2, FBN2, FBXL19, FBXO44, FBXO45, FBXO46, FBXO5, FBXW5, FCER1G, FCGBP, FCN1, FEM1C, FERMT1, FERMT3, FES, FGF18, FGR, FHDC1, FIBCD1, FILIP1L, FJX1, FKBP1A, FKBP8, FLI1, FLII, FLT1, FLT4, FMNL1, FMNL2, FMO2, FMO3, FNBP1, FNDC10, FNDC3B, FNDC4, FOLR2, FOSL1, FOSL2, FOXF2, FOXH1, FOXN2, FOXO3, FPR3, FRMD4A, FRRS1L, FSCN1, FSTL4, FTH1, FUCA2, FYN, FZD2, FZR1, GAB2, GABBR2, GABRA5, GABRD, GADD45G, GAL, GALE, GALNT15, GALNT2, GALNT3, GALNT9, GAREM2, GAS7, GASK1A, GATD3, GCH1, GDF10, GEM, GFPT2, GFRA2, GFUS, GGACT, GGT5, GHRHR, GIMAP2, GIMAP4, GIMAP6, GINS2, GJA4, GJB2, GJB6, GJC1, GLIS3, GLP1R, GLRX, GLRX3, GLTP, GLUL, GM2A, GMDS, GMEB1, GMEB2, GNA11, GNA12, GNA13, GNAI1, GNAI3, GNAL, GNAS, GNG11, GNPNAT1, GOLGA3, GOLGA7B, GOLGA8A, GPAT4, GPC1, GPKOW, GPN1, GPNMB, GPR137, GPR153, GPR155, GPR158, GPR34, GPR35, GPR4, GPRC5B, GPRIN1, GPSM3, GPX3, GRAMD1A, GRAMD1B, GRB2, GREB1, GRHL3, GRID1, GRIN2C, GRINA, GRK5, GRM8, GRWD1, GSE1, GSK3A, GSTM1, GSTM2, GSTM3, GSTM4, GSTM5, GTF2E1, GTPBP2, GTSE1, GUCY1B1, GUK1, GYS1, H4C9, HADHB, HAPSTR1, HAVCR2, HCK, HCN1, HDHD5, HEATR3, HECTD3, HELZ2, HENMT1, HERC3, HES3, HES4, HEYL, HGF, HGS, HIBADH, HIC1, HIF1A, HIF3A, HIGD1B, HIP1, HIVEP2, HJURP, HK2, HK3, HLA-A, HLA-C, HLA-F, HMGA1, HMGCL, HMGCLL1, HMOX1, HOMER1, HOOK1, HOXA2, HOXA5, HOXA6, HOXB3, HOXB4, HP, HPCAL1, HPS3, HRH1, HRH2, HS3ST3A1, HS6ST1, HSD11B1, HSD17B1, HSD3B7, HSP90B1, HSPA12B, HSPA5, HSPG2, HVCN1, HYAL2, ICAM1, ICAM2, ICAM3, ICOSLG, ID2, IDH1, IER5, IFFO2, IFI16, IFI27, IFNAR2, IGDCC4, IGF2, IGF2BP1, IGF2BP2, IGF2BP3, IGFBP2, IGFBP4, IGSF3, IKBKE, IL17D, IL17RD, IL18BP, IL1R1, IL1RAP, IL21R, IL32, IL33R, IL4R, IL6R, INAFM1, INPP4B, INPP5E, INPPL1, INTS1, INTS7, IRAK2, IRF8, IRS2, IRX1, IRX3, IRX5, ITGA11, ITGA5, ITGA6, ITGA9, ITGAM, ITGAX, ITGB1, ITGB1BP1, ITGB4, ITGBL1, ITM2C, ITPK1, ITPKB, ITPR3, ITPRIPL2, ITSN1, IVNS1ABP, JADE3, JAG1, JAKMIP1, JAKMIP2, JMJD6, JOSD1, JPH2, JUN, KANK2, KANK3, KAZN, KBTBD12, KCNA3, KCND2, KCNE3, KCNE4, KCNJ10, KCNJ9, KCNK3, KCNK5, KCNK6, KCNMB4, KCNN3, KCNQ2, KCNQ4, KCTD5, KCTD9, KDELR1, KDM4B, KDM5B, KHDRBS1, KIAA0513, KIAA1549L, KIDINS220, KIF13A, KIF14, KIF18B, KIF20A, KIF21B, KIF6, KIRREL1, KLF10, KLF6, KLF7, KLHL18, KNOP1, KREMEN2, KRT5, KRT75, KSR1, LACTB, LAMA4, LAMC1, LAMC3, LAMTOR1, LAMTOR5, LAPTM5, LASP1, LBH, LCAT, LCP2, LDLR, LDLRAD3, LEPR, LFNG, LGALS1, LGALS3, LGMN, LHFPL2, LHFPL3, LIFR, LIG4, LIMA1, LIMD2, LIMK2, LINGO1, LMAN2, LMNB2, LMOD1, LONP1, LONRF3, LOX, LOXL3, LPAR5, LPP, LRATD1, LRP2, LRRC18, LRRC24, LRRC32, LRRC4C, LRRC55, LRRC59, LRRC8A, LRRN2, LSM2, LSR, LTBR, LUZP1, LY6E, LYPD1, LYPLA1, LYVE1, MACF1, MAD1L1, MAD2L2, MAGED2, MAGI3, MANF, MAOA, MAOB, MAP1LC3C, MAP2K2, MAP3K3, MAP3K5, MAP4K4, MAPK1, MAPK11, MAPK3, MAPK4, MAPK8IP1, MAPKAP1, MAPKAPK3, MARCKS, MARCO, MATN3, MBD3, MBP, MCAM, MCC, MCF2L, MCHR1, MCL1, MCM5, MCM6, MCU, MCUR1, MDFI, ME3, MECOM, MED16, MEF2A, MEGF6, MEGF9, MEIS1, MEIS3, METTL26, MEX3A, MEX3D, MFAP3L, MFAP5, MFNG, MGAT1, MGAT3, MGLL, MGMT, MGST1, MICALL2, MIDN, MIEF1, MIER2, MIF, MIIP, MILR1, MKI67, MKNK1, MLC1, MLLT3, MLX, MMD, MMP14, MMP17, MMP19, MMP24, MOCS1, MORC2, MPRIP, MPST, MRAS, MRGBP, MRPL27, MRPL36, MRPL4, MRPS12, MRPS18A, MRPS6, MRTFA, MRTO4, MSANTD3, MSMP, MSRB2, MSRB3, MSX2, MT1E, MT1M, MT1X, MT2A, MTCL1, MTHFD2, MTSS1, MTSS2, MUC20, MUL1, MVD, MXD1, MYADM, MYBL2, MYDGF, MYH6, MYH7, MYH9, MYLK, MYO16, MYO1C, MYO1D, MYO1F, MYOT, MZT2A, NAB1, NAGK, NALF1, NANOS1, NANS, NAV2, NCALD, NCAM1, NCF2, NCK2, NDFIP2, NDRG1, NDRG2, NDST1, NECTIN1, NECTIN2, NEK6, NELFB, NEO1, NET1, NETO1, NEU1, NFAM1, NFIL3, NFKB2, NFKBIA, NFKBIE, NFYA, NGF, NGFR, NHLH1, NIBAN2, NID2, NIPAL2, NKAIN3, NKAIN4, NKD1, NKIRAS2, NLE1, NLK, NNMT, NOC2L, NOD1, NOL10, NOP10, NOS1, NOS2, NOTCH3, NOTCH4, NOTUM, NOVA2, NPAS2, NPDC1, NPFFR1, NPL, NPPC, NPY5R, NR3C1, NRAS, NRBF2, NRDC, NRGN, NRIP2, NRM, NRP2, NRXN2, NSG1, NT5E, NTAN1, NTF3, NTM, NTNG2, NTRK2, NTRK3, NTSR2, NUBP2, NUDT11, NUP85, NUP93, NXN, NXPH4, NYNRIN, OAF, OASL, OGG1, OGN, OLFM1, OLFML2B, OLFML3, OLR1, OPN3, OPRK1, ORM2, OSBPL11, OST4, OTOF, OTOGL, OTOS, P2RX6, P2RY6, P3H1, P3H4, P4HB, PACSIN2, PADI2, PAG1, PANK4, PAPLN, PAPSS2, PAQR4, PARVA, PBX2, PBX3, PCBP1, PCBP3, PCCA, PCDH12, PCDH7, PCDHA2, PCK2, PCOLCE, PCOLCE2, PCP4, PCSK1, PDCD5, PDE1B, PDE2A, PDE7B, PDE8A, PDE8B, PDGFA, PDGFB, PDGFRB, PDHB, PDIA2, PDIA3, PDIA5, PDIA6, PDK2, PDLIM4, PDP1, PDPN, PDXK, PDZD2, PDZK1IP1, PDZRN3, PEAK1, PEBP4, PFKFB3, PFKFB4, PFKL, PGAP6, PGF, PGM1, PGS1, PHACTR3, PHB1, PHF13, PHF21B, PIAS4, PICALM, PIEZO1, PIEZO2, PIGN, PIGQ, PIK3C2G, PIK3CG, PIM1, PIM3, PINK1, PIP4K2A, PIP4K2B, PIP5K1C, PIRT, PISD, PITPNM2, PITPNM3, PKDCC, PKMYT1, PLA2G15, PLAAT4, PLAG1, PLAT, PLAUR, PLCB1, PLCB2, PLCD1, PLCG1, PLEC, PLEK, PLEKHA2, PLEKHB1, PLEKHB2, PLEKHG4, PLEKHG5, PLEKHH2, PLEKHO1, PLIN1, PLIN3, PLIN4, PLK2, PLLP, PLOD1, PLP1, PLPP2, PLPP4, PLPP7, PLSCR4, PLXDC1, PMCH, PMM1, PNP, PNPLA2, POC1A, PODXL, PODXL2, POLDIP3, POLE4, POLN, POLR1G, POLR2E, POLR3H, POMP, PPA1, PPARD, PPARG, PPFIA1, PPFIA4, PPFIBP1, PPIB, PPIF, PPM1F, PPM1H, PPP1R12B, PPP1R14A, PPP1R14B, PPP1R14C, PPP1R18, PPP1R1A, PPP1R1B, PPP1R2, PPP1R37, PPP1R3B, PPP1R9B, PPP2R2D, PPP4C, PPP4R4, PPP6R1, PPRC1, PRADC1, PRAF2, PRDM6, PREX1, PRF1, PRIMA1, PRKCA, PRKCB, PRKCD, PRKCE, PRKCH, PRLR, PRMT1, PRMT2IP, PRODH, PROX1, PRR5, PRR5L, PRSS23, PRXL2A, PRXL2B, PSAT1, PSD4, PSEN2, PSMC3, PSMD13, PSMD3, PSMD8, PSRC1, PTAFR, PTGIS, PTGS1, PTGS2, PTH1R, PTMS, PTP4A2, PTP4A3, PTPN1, PTPN18, PTPN3, PTPN6, PTPRE, PTPRM, PTPRU, PWP2, PXDN, PYGM, QRICH2, R3HDM4, RAB11FIP5, RAB14, RAB20, RAB33A, RAB3IL1, RAB40C, RAB42, RAB6B, RAB7A, RAB8A, RAB8B, RAB9B, RABEP2, RABIF, RAC3, RACK1, RAD51, RAI14, RALA, RALY, RAMP2, RANGAP1, RAP1A, RAP1GAP, RAP2A, RAPGEF1, RAPGEF3, RARA, RARB, RASD1, RASGEF1A, RASL10A, RASSF1, RASSF4, RASSF5, RBM20, RBM47, RBM7, RCAN1, RCAN2, RDX, RECQL4, RELB, RELN, RELT, REXO1, REXO2, RFX8, RGCC, RGS10, RGS11, RGS16, RGS20, RGS5, RGS6, RHOB, RHOBTB2, RHOBTB3, RHOC, RHOU, RIMS4, RIN2, RIN3, RLBP1, RNASE2, RND1, RNF126, RNF141, RNF144A, RNF152, RNF19A, RNF19B, RNF207, RNF24, RNF26, RNF40, RNF43, ROBO4, ROR1, ROR2, RORA, RPN1, RPS19, RPS19BP1, RPS6KA1, RPS6KA3, RPS6KA4, RRAGD, RRBP1, RREB1, RRP1, RRP9, RSAD1, RSPO4, RTKN, RTL8C, RTN2, RUNX1, RYBP, S100A10, S100A11, S100A16, S100A8, S100A9, SAMD10, SAMD11, SAMHD1, SAMM50, SAPCD2, SASH1, SBNO2, SCAMP5, SCARA3, SCARF1, SCG3, SCN8A, SCN9A, SCNN1B, SCUBE2, SCUBE3, SCYL1, SDC1, SDC3, SDC4, SDCBP, SDF4, SDK2, SEC13, SEC14L2, SEC14L6, SEC61A1, SELENOK, SELENON, SELENOO, SELENOS, SELPLG, SEMA3C, SEMA3F, SEMA4A, SEMA4C, SEMA4F, SEMA6B, SEMA7A, SERF2, SERPINA1, SERPINA3, SERPINB8, SERPINE1, SERPINE2, SERPINH1, SERTAD1, SESN2, SFN, SFR1, SFRP5, SGPP1, SGSM3, SGTA, SH2B3, SH2D5, SH3BGRL3, SH3BP2, SH3BP4, SH3KBP1, SH3PXD2A, SHANK3, SHC1, SHCBP1, SHISA2, SHISA4, SHISA6, SHISAL1, SHKBP1, SHQ1, SHROOM1, SIAE, SIK1, SIL1, SIPA1, SIRPA, SIRT6, SIX2, SIX4, SKAP2, SLA, SLA2, SLC10A7, SLC12A4, SLC13A3, SLC16A6, SLC19A1, SLC22A23, SLC22A3, SLC24A3, SLC24A4, SLC24A5, SLC25A1, SLC25A17, SLC25A19, SLC25A22, SLC25A23, SLC25A39, SLC26A11, SLC29A3, SLC29A4, SLC2A1, SLC2A10, SLC2A6, SLC34A2, SLC35C1, SLC35E4, SLC35F6, SLC35H1, SLC36A1, SLC39A11, SLC39A14, SLC39A8, SLC43A2, SLC48A1, SLC4A4, SLC4A7, SLC50A1, SLC52A2, SLC6A11, SLC6A12, SLC6A13, SLC7A1, SLC7A10, SLC7A5, SLC7A8, SLC8A3, SLC9A1, SLFN11, SLX4, SMAD7, SMARCA4, SMARCB1, SMARCE1, SMCO4, SMG9, SMIM29, SMOC1, SNAI1, SNAP25, SNED1, SNORC, SNPH, SNRPA, SNTN, SNX10, SNX11, SNX33, SOCS3, SORBS3, SORCS2, SOX10, SOX13, SPEG, SPESP1, SPHK1, SPI1, SPINK1, SPINK8, SPOCD1, SPOCK2, SPP1, SPRY2, SPSB1, SPTLC3, SPTSSA, SQOR, SREBF2, SRF, SRL, SRM, SSPN, SSR1, SSR3, SST, ST3GAL2, ST3GAL4, ST3GAL5, ST3GAL6, ST6GAL1, STAB1, STAC2, STARD13, STARD3, STAT3, STC2, STEAP1, STEAP3, STING1, STIP1, STK10, STK25, STK32B, STK32C, STK40, STMN3, STN1, STOM, STOML1, STUM, STX12, STX4, STX7, STXBP5L, STYX, SULT1A1, SUMO3, SUN2, SUPT3H, SURF4, SUSD2, SUSD4, SYBU, SYCP2, SYK, SYNDIG1, SYNGR1, SYNM, SYT7, SYT9, SYTL2, SZRD1, TAF11, TAGAP, TALDO1, TANC1, TAP1, TAP2, TATDN2, TBC1D1, TBC1D16, TBC1D2, TBC1D24, TBCD, TBL3, TBX1, TBX3, TCF20, TCF25, TCF3, TCF7, TCF7L2, TCN2, TCTA, TEAD3, TEAD4, TELO2, TENM4, TENT5B, TEP1, TES, TESC, TESK1, TET3, TEX2, TEX30, TFCP2L1, TFE3, TFEB, TGFBI, THAP12, THSD4, THSD7A, TIE1, TIMELESS, TIMM22, TIMM50, TIMP4, TIPARP, TIPE1, TIPE2, TJP1, TJP2, TK1, TKTL1, TLCD2, TLR2, TLR4, TLR5, TMA7, TMCC3, TMED9, TMEM119, TMEM120B, TMEM132C, TMEM140, TMEM150C, TMEM151B, TMEM176A, TMEM200B, TMEM201, TMEM203, TMEM250, TMEM38B, TMEM39B, TMEM41B, TMEM50A, TMEM51, TMEM63B, TMEM63C, TMEM74, TMEM74B, TMEM87B, TMEM98, TMOD1, TMSB10, TNC, TNFRSF1B, TNFRSF21, TNIP1, TNIP2, TNR, TNRC18, TNXB, TOB2, TOMM40, TOMM40L, TONSL, TOP2A, TOP6BL, TOR1B, TP53I11, TP53I3, TPD52L2, TPRN, TRABD, TRAF2, TRAF3IP2, TRAPPC2L, TREM1, TREM2, TRHDE, TRIB1, TRIM25, TRIM45, TRIM47, TRIM71, TRMT1, TRNP1, TRPC4AP, TRPV2, TSPAN14, TSPAN15, TSPAN17, TSPAN18, TSPAN2, TSPAN7, TSPAN9, TSPO, TTC13, TTC31, TTC6, TTLL12, TTYH3, TUBAL3, TUBB2A, TUBGCP2, TWIST2, TYROBP, UACA, UBE2D1, UBE2G1, UBE2I, UBE2J2, UBE2Q2, UBTD2, UGCG, UNC5B, UNKL, UPP1, UQCR11, USP3, USP32, UST, UTP6, UVRAG, VARS1, VASP, VAT1L, VAX2, VCL, VEGFA, VGF, VGLL4, VIPR2, VKORC1L1, VPS16, VPS25, VPS28, VPS72, VWA5A, VWF, VXN, WASF2, WBP2, WDFY1, WDFY2, WDR11, WDR18, WDR45, WDR45B, WFDC2, WIPF1, WIPI1, WNK2, WNT11, WNT3, WNT5B, WSCD2, WWP2, XAB2, XIRP1, XPO5, XPO6, YDJC, YIF1B, YIPF1, YJU2, YOD1, YWHAB, YWHAQ, ZBED4, ZBTB16, ZBTB17, ZBTB34, ZBTB38, ZBTB46, ZBTB7B, ZC3H7B, ZCCHC24, ZDHHC14, ZDHHC18, ZDHHC22, ZDHHC6, ZDHHC7, ZEB1, ZFAND6, ZFP36L1, ZFP36L2, ZFPM1, ZFPM2, ZIC1, ZIC4, ZMAT4, ZMYND19, ZNF200, ZNF205, ZNF213, ZNF275, ZNF280B, ZNF362, ZNF385A, ZNF385C, ZNF395, ZNF423, ZNF438, ZNF518B, ZNF556, ZNF57, ZNF618, ZNF622, ZNF710, ZNF77, ZNF784, ZNHIT6, ZNRF2, ZPR1, ZSWIM5
Column: 41467_2023_38044_MOESM4_ESM.xlsx-SD2a-Unnamed_1
Caption: We have performed Hi-C**1**  Supplementary Data 1-9

Paper: PMC10121654 (part 1 of 3)
